Gene lists read by software from the paper's tables and supplementary files (Rummagene). Names were converted to human gene symbols, whatever the organism studied; row order is not kept.

Genes (11): CPT1A, GLS, ACSS2, MAP1LC3A, FASN, COX4I1, LDHA, PDP1, SLC2A1, PFKP, GAPDH
Column: 12253_2019_Article_677.nxml--Primary_antibody
Caption: Proteins were extracted (using 50 mM Tris, **1**)  List of the used primary antibodies (catalogue numbers, dilutions and expected sizes for Western blot analyses were given)Cat. No.p-mTORRictorRaptorp-Akt (Ser473)p-S6ACSS2FASNp-AclyCPT1AGLSGLUT1PFKPGAPDHPDHLDHAβ-F1-ATPaseCOXIVp-AMPK (Thr172)LC3β-actin

Paper: PMC7109188
